Paper: PMC11493598 (part 2 of 2)
Source: Rummagene, which extracts columns of genes from supplementary tables. Genes are given as human symbols even where the study used another organism, and not in the table's order.

Column: DataSheet2.CSV--Unnamed_0
Genes (1147): AATF, ABCA2, ABCB9, ABCC1, ABL1, ABL2, ACAA2, ACACA, ACER2, ACKR3, ACO1, ACP2, ACP5, ACSF2, ACSL1, ACSL3, ACSL4, ACSL5, ACSL6, ACTB, ACTN4, ACVR1, ACVR1B, ADGRE2, ADORA1, ADRB2, AEN, AGA, AGT, AIFM1, AIFM2, AIM2, AKR1C1, AKR1C2, AKR1C3, AKT1, ALOX12, ALOX15, ALOX5, AMBRA1, ANXA6, AP1B1, AP1G1, AP1M1, AP1M2, AP1S1, AP1S2, AP1S3, AP3B1, AP3B2, AP3D1, AP3M1, AP3M2, AP3S1, AP3S2, AP4B1, AP4E1, AP4M1, AP4S1, APAF1, APPL1, AR, ARF1, ARHGEF2, ARL6IP5, ARL8B, ARMC10, ARRB2, ARSA, ARSB, ARSG, ASAH1, ASAH2, ATF3, ATF4, ATF6, ATG101, ATG13, ATG14, ATG2A, ATG2B, ATG5, ATG7, ATM, ATP10B, ATP13A2, ATP2A1, ATP2A3, ATP5IF1, ATP5MC3, ATP6AP1, ATP6V0A1, ATP6V0A2, ATP6V0A4, ATP6V0B, ATP6V0C, ATP6V0D1, ATP6V0E1, ATP6V0E2, ATP6V1A, ATP6V1B1, ATP6V1B2, ATP6V1C1, ATP6V1C2, ATP6V1D, ATP6V1E1, ATP6V1E2, ATP6V1G1, ATP6V1G2, ATP6V1H, ATP7A, ATP7B, AUP1, BACH1, BAD, BAG3, BAG5, BAG6, BAK1, BAX, BBC3, BCAP31, BCL10, BCL2, BCL2A1, BCL2L1, BCL2L11, BCL2L12, BCL2L2, BCL3, BCLAF1, BDKRB2, BDNF, BECN1, BID, BIK, BIRC2, BIRC3, BIRC6, BLK, BLOC1S1, BLOC1S2, BMF, BMP4, BMPR1B, BNIP3, BNIP3L, BOK, BORCS5, BORCS6, BRCA1, BRCA2, BRSK2, BTK, C9orf72, CA9, CAAP1, CALCOCO2, CAMKK2, CAPN1, CAPN2, CAPNS1, CAPZB, CASP1, CASP10, CASP2, CASP3, CASP4, CASP6, CASP8, CASP8AP2, CASP9, CAV1, CBL, CBS, CCAR2, CD14, CD164, CD24, CD27, CD28, CD2AP, CD300A, CD38, CD3E, CD44, CD5, CD63, CD68, CD70, CD74, CD84, CDC37, CDC42, CDH1, CDIP1, CDK5, CDK5R1, CDKN1A, CDKN2A, CDKN2D, CEBPB, CFLAR, CHAC1, CHCHD10, CHEK2, CHGA, CHMP2A, CHMP2B, CHMP3, CHMP4A, CHMP4B, CHMP4C, CHMP5, CHMP6, CHMP7, CHUK, CIB1, CIDEB, CISD1, CISD2, CLEC16A, CLN3, CLN5, CLNK, CLTA, CLTB, CLTC, CLTCL1, CLU, COA8, COL2A1, CP, CPTP, CRADD, CREB3, CREB3L1, CRIP1, CRYAB, CS, CSNK2A1, CSNK2A2, CTH, CTNNA1, CTNS, CTSA, CTSB, CTSC, CTSD, CTSF, CTSG, CTSH, CTSK, CTSL, CTSO, CTSS, CTSV, CTSW, CTSZ, CTTN, CUL1, CUL2, CUL3, CUL4A, CUL5, CX3CL1, CX3CR1, CXCL12, CYBB, CYCS, CYLD, CYP1B1, DAB2IP, DAP, DAP3, DAPK1, DAPK2, DAPK3, DAPL1, DAXX, DBH, DCN, DDIAS, DDIT3, DDIT4, DDRGK1, DDX3X, DDX47, DDX5, DEDD, DEDD2, DEF8, DELE1, DEPDC5, DEPP1, DEPTOR, DHRSX, DIABLO, DIDO1, DLAT, DLD, DNAJA1, DNAJC10, DNASE2, DNM1L, DPF2, DPP4, DRAM1, DRAM2, DSTN, DYRK2, E2F1, E2F2, EDA2R, EEF1A1, EEF1A2, EIF2AK2, EIF2AK3, EIF2AK4, EIF4G1, EIF4G2, ELAPOR1, ELL3, EMC2, ENO1, ENTPD4, EP300, EPHA2, EPM2A, ERBB3, ERCC4, ERCC6, ERN1, ERO1A, ERP29, EXOC1, EXOC4, EXOC7, EXOC8, EYA1, EYA2, EYA3, EYA4, FADD, FADS2, FAF1, FAIM, FAIM2, FAM162A, FANCD2, FAS, FASTK, FBH1, FBXL2, FBXO7, FBXW7, FDFT1, FDX1, FEM1B, FER, FERRY3, FES, FEZ1, FEZ2, FGFR1, FGFR3, FGR, FHIT, FIGNL1, FIS1, FLCN, FLNA, FLNB, FNIP2, FOXF1, FOXK1, FOXK2, FOXO1, FOXO3, FTH1, FTL, FUCA1, FXN, FYCO1, FYN, FZD5, FZD9, G0S2, G6PD, GAA, GAB2, GABARAP, GALC, GALNS, GAPDH, GATA2, GCC2, GCLC, GCLM, GCSH, GDNF, GFAP, GGA1, GGA2, GGA3, GGCT, GHITM, GLA, GLB1, GLS, GLS2, GLUD1, GLUD2, GM2A, GNAI2, GNAI3, GNPTAB, GNPTG, GNS, GOLGA2, GOT1, GPER1, GPR137, GPR137B, GPSM1, GPX1, GPX4, GRINA, GSDMA, GSDMB, GSDMC, GSDMD, GSDME, GSK3A, GSK3B, GSKIP, GSS, GSTP1, GUSB, GZMB, HAX1, HDAC1, HDAC6, HERC1, HERPUD1, HEXA, HEXB, HGF, HGS, HGSNAT, HIC1, HIF1A, HINT1, HIP1, HIP1R, HIPK1, HIPK2, HMGB1, HMGB2, HMGCR, HMOX1, HNRNPK, HPS6, HRAS, HRK, HSBP1, HSP90AA1, HSPA1A, HSPA1B, HSPA8, HSPB1, HSPB8, HTR2B, HTRA2, HTT, HUWE1, HYAL1, HYAL2, HYOU1, ICAM1, IDS, IDUA, IFI16, IFI27, IFI27L1, IFI27L2, IFI6, IFNAR1, IFNAR2, IFNGR1, IFNGR2, IGF1, IGF2R, IKBKB, IKBKE, IKBKG, IL10, IL10RA, IL12A, IL13RA2, IL18, IL1A, IL1B, IL33, IL4R, IL6, IL6R, IL7, INCA1, INF2, ING2, ING5, INHBA, INHBB, IQGAP1, IREB2, IRF1, IRF2, IRF9, ITGA6, ITGAM, ITGAV, ITM2C, ITPR1, ITPRIP, IVNS1ABP, JAK1, JAK2, JAK3, JMY, JUN, KAT5, KAT8, KDM1A, KDM4A, KDR, KEAP1, KIF1B, KIF25, KIT, KITLG, KLHL22, KLHL3, KRT18, KRT8, KXD1, LAMP1, LAMP2, LAMP3, LAMTOR1, LAMTOR2, LAMTOR3, LAMTOR4, LAMTOR5, LAPTM4A, LAPTM4B, LAPTM5, LARP1, LAT, LAT2, LCK, LEPR, LGALS12, LGALS3, LGALS8, LGALS9, LGMN, LIAS, LIPA, LIPT1, LPCAT3, LRRK2, LRSAM1, LTBR, LY96, LYN, LZTS1, M6PR, MADD, MAN2B1, MANBA, MAP1LC3A, MAP1LC3B, MAP1LC3C, MAP2K5, MAP3K5, MAP3K7, MAP6, MAPK15, MAPK3, MAPK7, MAPK8, MAPK8IP1, MAPK8IP2, MAPK9, MAPT, MARCHF7, MAZ, MCL1, MCOLN1, MDM2, MEFV, MELK, MET, MFF, MFN2, MFSD8, MIA, MID2, MIF, MILR1, MKNK2, MLH1, MLKL, MLLT11, MLST8, MMP9, MNT, MOAP1, MPO, MPV17L, MSH2, MSH6, MSX1, MT1G, MT3, MTCL1, MTCL2, MTCL3, MTDH, MTF1, MTM1, MTMR3, MTMR4, MTMR8, MTMR9, MTOR, MUC1, MUL1, MYBBP1A, MYH10, MYH14, MYH9, MYL6, NACC2, NAGA, NAGLU, NAGPA, NAPSA, NBN, NCK1, NCK2, NCOA4, NDEL1, NDUFA13, NDUFS3, NEDD4, NEU1, NFATC4, NFE2L2, NFKB1, NFS1, NGF, NGFR, NHERF1, NKX3-1, NLE1, NLRC4, NLRP1, NLRP2, NLRP3, NLRP6, NME5, NMT1, NOC2L, NOD1, NOD2, NOG, NOL3, NONO, NOS3, NPC1, NPC2, NPRL2, NQO1, NR4A2, NR4A3, NRBP2, NUPR1, OGG1, OPA1, OPTN, ORMDL3, OSBPL7, OTUB1, P2RX4, P2RX7, P4HB, PAFAH1B2, PAK2, PARK7, PARP1, PARP2, PAWR, PCBP1, PCBP2, PCGF2, PDCD10, PDCD5, PDCD6, PDHA1, PDHB, PDIA3, PDK1, PDK2, PDLIM1, PDPK1, PEA15, PEBP1, PELI3, PERP, PGAM5, PGD, PHB2, PHF23, PHIP, PHKG2, PHLDA3, PIAS4, PIDD1, PIH1D1, PIK3C2A, PIK3C3, PIK3CA, PIK3CB, PIK3CD, PIK3CG, PIK3R1, PIK3R2, PIM2, PINK1, PIP4K2A, PIP4K2B, PIP4K2C, PIP4P1, PJVK, PLA2G15, PLAGL2, PLAUR, PLCG1, PLEKHF1, PLEKHM1, PLEKHM2, PLK2, PLK3, PLSCR3, PMAIP1, PML, POLB, POLDIP2, POU4F1, PPARD, PPIA, PPID, PPIF, PPM1F, PPP1CA, PPP1R13B, PPP1R15A, PPP2R1B, PPP3CC, PPP3R1, PPT1, PPT2, PRDX2, PRELID1, PRKAA1, PRKAB1, PRKAB2, PRKACA, PRKAG1, PRKAG2, PRKCA, PRKCD, PRKD1, PRKDC, PRKN, PRKRA, PRNP, PRODH, PROM2, PSAP, PSEN1, PSMD10, PSME3, PTEN, PTGDR, PTGDS, PTGIS, PTGS2, PTPMT1, PTPN1, PTPN2, PTPN22, PTPRC, PTTG1IP, PYCARD, QARS1, QSOX1, RAB34, RAB39B, RAB3A, RAB3GAP1, RAB3GAP2, RAB7A, RAB8A, RAC2, RACK1, RAF1, RALB, RASIP1, RB1, RB1CC1, RBCK1, RELA, RET, RETREG1, RETREG3, RFFL, RHEB, RHOA, RHOT1, RHOT2, RIPK1, RIPK2, RIPK3, RMC1, RNF146, RNF152, RNF31, RNF34, RNF41, RNF5, ROCK1, RPL11, RPL26, RPL8, RPS27L, RPS3, RPS6KB1, RPS7, RPTOR, RRAGA, RRAGB, RRAGC, RRAGD, RRP8, RTKN2, RTL10, RUBCN, RUBCNL, S100A13, S100A8, S100A9, SAT1, SAT2, SCAF11, SCARB2, SCFD1, SCG2, SCOC, SEC22B, SELENOK, SELENOS, SENP1, SEPTIN4, SERINC3, SERPINE1, SESN1, SESN2, SESN3, SFN, SFPQ, SFRP1, SFRP2, SGMS1, SGPL1, SGPP1, SGSH, SH3BP4, SH3GLB1, SH3RF1, SHARPIN, SHISA5, SIAH1, SIAH2, SIRT1, SIRT2, SIVA1, SKIL, SLC11A1, SLC11A2, SLC17A5, SLC1A5, SLC25A5, SLC31A1, SLC35F6, SLC38A9, SLC39A14, SLC39A8, SLC3A2, SLC40A1, SLC7A11, SMAD3, SMCR8, SMG1, SMPD1, SNAI1, SNAI2, SNAP23, SNAPIN, SNCA, SNRNP70, SNW1, SNX16, SNX32, SNX4, SNX5, SNX6, SOD1, SORL1, SORT1, SP100, SPAG9, SPATA2, SPHK2, SPTLC1, SPTLC2, SQLE, SQSTM1, SRC, SREBF1, SREBF2, SRPX, STAT1, STAT2, STAT3, STAT4, STAT5A, STAT5B, STAT6, STBD1, STEAP3, STING1, STK11, STK24, STK25, STK3, STK4, STRADB, STUB1, STX4, STXBP1, STXBP2, STYXL1, SUMF1, SUPT5H, SVIP, SYK, SYNPO2, SYTL4, SYVN1, TAB2, TAB3, TAF9, TAF9B, TBC1D14, TBC1D25, TBK1, TCF7L2, TCIRG1, TERT, TEX264, TF, TFDP1, TFDP2, TFEB, TFPT, TFRC, TGFB1, TGFB2, TGFBR1, THBS1, TICAM1, TICAM2, TIGAR, TIMM50, TIMP3, TIRAP, TLK2, TLN1, TLR3, TLR4, TM2D1, TMBIM1, TMBIM6, TMC8, TMEM102, TMEM106B, TMEM109, TMEM117, TMEM14A, TMEM150A, TMEM150B, TMEM150C, TMEM161A, TMEM39A, TMEM39B, TMEM59, TNF, TNFAIP3, TNFRSF10A, TNFRSF10B, TNFRSF10C, TNFRSF12A, TNFRSF1A, TNFRSF1B, TNFRSF25, TNFSF10, TNFSF12, TOMM7, TOPORS, TP53, TP53BP2, TP53INP1, TP53INP2, TP63, TP73, TPCN1, TPCN2, TPD52L1, TPP1, TPT1, TRADD, TRAF1, TRAF2, TRAF5, TRAF7, TRAP1, TREM2, TRIAP1, TRIB3, TRIM13, TRIM14, TRIM21, TRIM22, TRIM27, TRIM32, TRIM34, TRIM38, TRIM39, TRIM5, TRIM6, TRIM65, TRIM68, TRIM8, TRPM7, TSC1, TSC2, TSLIG3A, TSPO, TXNDC12, TYK2, TYROBP, UACA, UBA5, UBB, UBE2K, UBE4B, UBQLN1, UBQLN2, UBQLN4, UCHL1, UFC1, UFL1, UFM1, ULK1, UNC13D, UNC5B, URI1, USP10, USP13, USP21, USP28, USP30, USP33, USP36, USP47, UVRAG, VAMP7, VAMP8, VDAC1, VDAC2, VDAC3, VNN1, VPS13C, VPS13D, VPS26A, VPS26B, VPS33A, VPS33B, VPS35, VPS4A, WAC, WASHC1, WDFY3, WDR24, WDR35, WDR41, WDR6, WDR81, WIPI2, WNT4, WWOX, XBP1, XIAP, YAP1, YBX3, YWHAB, YWHAE, YWHAG, YWHAH, YWHAQ, YWHAZ, ZBP1, ZC3H12A, ZC3HC1, ZDHHC3, ZEB1, ZFYVE16, ZKSCAN3, ZMPSTE24, ZMYND11, ZNF205, ZNF385A, ZNF385B, ZNF622
